Paper: PMC9122918
Gene lists read by software from the paper's tables and supplementary files (Rummagene). Names were converted to human gene symbols, whatever the organism studied; row order is not kept.

Column: 41467_2022_30513_MOESM5_ESM.xlsx-Glycoslysis-gene
Caption: from ref. 10, details of each category composition can be found in Supplementary Data **2**  Supplementary Data 2
Genes (7): ENO1, ENO2, PFKFB3, PFKM, PGK1, PTK2B, SLC5A5

Column: 41467_2022_30513_MOESM10_ESM.xlsx-SupplementaryFig8-Gene_name
Genes (9): ENO1, ENO2, HK1, HK2, PFKFB3, PFKM, PGK1, SLC5A5, TPI1
